Source: Rummagene, which extracts columns of genes from supplementary tables. Genes are given as human symbols even where the study used another organism, and not in the table's order.

Genes (8): YTHDC2, WTAP, METTL14, METTL3, YTHDF2, ALKBH5, VIRMA, FTO
Column: CPR-53-e12921.nxml--m6A_regulator
Caption: carcinogenesis and tumour progression by regulating the expression of oncogenes and tumour suppressor genes. **1**  Roles of m6A regulators in different cancersMETTL3METTL14WTAPFTOMETTL3, METTL14ALKBH5KIAA1429YTHDC2YTHDF2

Paper: PMC7653258
